Paper: PMC12143378
Source: Rummagene, which extracts columns of genes from supplementary tables. Genes are given as human symbols even where the study used another organism, and not in the table's order.

Column: MEC-34-e17802-s002.docx-1-Mitonuclear_Gene
Genes (171): MRPS18A MRPL58 MRPL41 LARS2 COX7A1 NDUFS3 AARS2 MRPS25 MRPS18B MRPL32 MRPL39 MRPS33 MRPS35 COX6C MRPL22 VARS2 NDUFV3 EARS2 CARS2 ATP5MC1 MRPS28 NDUFA8 MRPS11 MRPL53 NDUFB2 PARS2 AURKAIP1 ATP5MC3 MRPS22 UQCRH NDUFS5 NDUFB4 PTCD3 MRPL34 MRPL21 NDUFS6 MRPL12 MRPL16 MRPL17 MRPL37 MRPL46 NDUFV2 NDUFB5 ATP5MG UQCRC2 NDUFC2 NDUFS2 MRPL14 MRPL54 MRPS24 MRPS26 ATP5F1E ATP5ME MRPL51 COX5B ATP5MC2 ATP5F1C NDUFA10 MRPL48 ATP5PD NDUFB9 NDUFA11 NDUFA13 CHCHD1 COX7C FARS2 WARS2 MRPL44 NDUFB3 MRPS31 MRPL11 NDUFV1 MRPL36 MRPS9 KGD4 MRPL9 NDUFA9 COX8A MRPL4 MARS2 MRPS16 MRPL42 UQCRC1 COX6B1 NDUFC1 MRPL40 NDUFA7 MRPL35 NDUFAB1 MRPL20 MRPL1 COX5A MRPS17 NDUFS8 NDUFA1 MRPL13 MRPL50 MRPS21 IARS2 MRPL23 MRPL49 MRPL2 ATP5F1B MRPL30 NDUFB7 NDUFB1 NDUFA2 NDUFS7 MRPS23 MRPS12 RARS2 UQCR11 MRPS30 NDUFS4 MRPS15 MRPS7 MRPL33 ATP5PF ATP5MF MRPS18C NDUFA12 NDUFB8 MRPL3 NDUFA6 MRPS6 TARS2 NDUFB10 DAP3 CYC1 MRPL18 MRPS27 MRPL57 MRPL28 NDUFB11 NDUFB6 NDUFS1 ATP5F1D COX7B MRPL38 MRPL24 MRPL52 YARS2 ATP5PO MRPS2 MRPS14 MRPL47 UQCRB NDUFA3 UQCRFS1 UQCRQ DARS2 MRPL15 MRPL10 UQCR10 MRPS10 NARS2 MRPL19 MRPL43 MRPL45 HARS2 COX6A1 MRPL55 MRPL27 MRPS5 COXFA4 MRPS34 NDUFA5 SARS2 ATP5F1A LACTB ATP5PB

Column: MEC-34-e17802-s002.docx-2-Nuclear_Gene
Genes (111): RPL9 RPS27A RPL7 RPL12 RPL26L1 RPL37 RPS27 RPLP2 RPL34 RPS26 RPS24 FARSB SDHA RPS15 RPL41 SDHD IARS1 RPS5 RPL6 RPS27L RPL7L1 LARS1 RPS9 RPL3L RPS4Y2 SDHB RPL29 RPL36 RPL13A RPL31 RPL26 RPL36A RPS8 RPS28 RPS29 WARS1 RPS15A RPS2 QARS1 SARS1 RPL32 RPSA RPL18A RPS4X RPS17 RPL3 RPL7A RPS25 TARS1 RPL14 RPS20 DARS1 RPL18 RPL30 AARS1 RPL27 RPL13 UBA52 RPS4Y1 YARS1 RPL22L1 RPL24 RPL23A RPS12 SDHC RPS16 RPS3 RPL39 RPL21 RPS23 RPL10A RPS7 RPL39L FAU RPL35A RPL15 RPL23 RPL38 RPL8 RPL5 RPL28 RPL17 RPL4 HARS1 RPS14 RPLP1 RPS3A CARS1 RPL19 RPL10 RPS18 NARS1 RARS1 RPL27A RPS21 RPS10 MARS1 RPL36AL RPL37A FARSA EPRS1 RPLP0 RPL35 RPL11 RPS13 RPL10L RPS6 RPS11 RPS19 VARS1 RPL22
